Paper: PMC11951052
Gene lists read by software from the paper's tables and supplementary files (Rummagene). Names were converted to human gene symbols, whatever the organism studied; row order is not kept.

Column: iovs-66-3-55_s001.pdf-28-Unnamed_0
Genes (5): ERICH6B, TLL1, MAMDC2, C10orf143, CMIP
